Source: Rummagene, which extracts columns of genes from supplementary tables. Genes are given as human symbols even where the study used another organism, and not in the table's order.

Genes (8): RAD50 DNAJA1 CCND1 HSPB1 MDM2 ANXA5 GPX1 B2M
Column: v1.xml-Table_1-1

Genes (7): HPRT1 GSR CCNG1 MIF DNAJB4 ATM SERPINE1
Column: v1.xml-Table_1-2

Genes (8): SOD1 CDKN1A BAX RPL13A E2F1 HSP90AB1 MT2A GSTM3
Column: v1.xml-Table_1-3

Genes (8): GAPDH HMOX1 BCL2L1 NFKB1 CHEK2 HSPD1 SOD2 EGR1
Column: v1.xml-Table_1-4

Genes (8): HSPE1 HSF1 CASP1 CRYAB ACTB TNF NFKBIA EPHX2
Column: v1.xml-Table_1-5

Genes (7): CASP10 ERCC1 TNFRSF1A HSPH1 HSPA1A NOS2 CSF2
Column: v1.xml-Table_1-6

Genes (7): HSPA1L ERCC3 IGFBP6 TNFSF10 CXCL10 CASP8 PCNA
Column: v1.xml-Table_1-7

Genes (7): IL18 CYP1A1 TP53 HSPA2 POR FASLG CAT
Column: v1.xml-Table_1-8

Genes (6): CCL21 FMO1 PRDX1 HSPA4 CYP2E1 UGT1A4
Column: v1.xml-Table_1-9

Genes (7): CCL3 PRDX2 HSPA5 IL1B CYP7A1 UNG FMO5
Column: v1.xml-Table_1-10

Genes (7): DDB1 PTGS1 IL6 CCL4 HSPA6 XRCC1 GADD45A
Column: v1.xml-Table_1-11

Genes (7): CCNC RAD23A GDF15 DDIT3 XRCC2 LTA HSPA8
Column: v1.xml-Table_1-12

Paper: PMC3642034
